Paper: PMC10601329
Source: Rummagene, which extracts columns of genes from supplementary tables. Genes are given as human symbols even where the study used another organism, and not in the table's order.

Column: 12920_2023_1687_MOESM3_ESM.xlsx-Sheet1-The_list_of_200_genes_defining_inflammatory_response
Caption: Totally, **2**  Additional file 3. The list of 200 genes defining inflammatory response
Genes (200): ABCA1, ABI1, ACVR1B, ACVR2A, ADGRE1, ADM, ADORA2B, ADRM1, AHR, APLNR, AQP9, ATP2A2, ATP2B1, ATP2C1, AXL, BDKRB1, BEST1, BST2, BTG2, C3AR1, C5AR1, CALCRL, CCL17, CCL2, CCL20, CCL22, CCL24, CCL5, CCL7, CCR7, CCRL2, CD14, CD40, CD48, CD55, CD69, CD70, CD82, CDKN1A, CHST2, CLEC5A, CMKLR1, CSF1, CSF3, CSF3R, CX3CL1, CXCL10, CXCL11, CXCL6, CXCL8, CXCL9, CXCR6, CYBB, DCBLD2, EBI3, EDN1, EIF2AK2, EMP3, EREG, F3, FFAR2, FPR1, FZD5, GABBR1, GCH1, GNA15, GNAI3, GP1BA, GPC3, GPR132, GPR183, HAS2, HBEGF, HIF1A, HPN, HRH1, ICAM1, ICAM4, ICOSLG, IFITM1, IFNAR1, IFNGR2, IL10, IL10RA, IL12B, IL15, IL15RA, IL18, IL18R1, IL18RAP, IL1A, IL1B, IL1R1, IL2RB, IL4R, IL6, IL7R, INHBA, IRAK2, IRF1, IRF7, ITGA5, ITGB3, ITGB8, KCNA3, KCNJ2, KCNMB2, KIF1B, KLF6, LAMP3, LCK, LCP2, LDLR, LIF, LPAR1, LTA, LY6E, LYN, MARCO, MEFV, MEP1A, MET, MMP14, MSR1, MXD1, MYC, NAMPT, NDP, NFKB1, NFKBIA, NLRP3, NMI, NMUR1, NOD2, NPFFR2, OLR1, OPRK1, OSM, OSMR, P2RX4, P2RX7, P2RY2, PCDH7, PDE4B, PDPN, PIK3R5, PLAUR, PROK2, PSEN1, PTAFR, PTGER2, PTGER4, PTGIR, PTPRE, PVR, RAF1, RASGRP1, RELA, RGS1, RGS16, RHOG, RIPK2, RNF144B, ROS1, RTP4, SCARF1, SCN1B, SELE, SELENOS, SELL, SEMA4D, SERPINE1, SGMS2, SLAMF1, SLC11A2, SLC1A2, SLC28A2, SLC31A1, SLC31A2, SLC4A4, SLC7A1, SLC7A2, SPHK1, SRI, STAB1, TACR1, TACR3, TAPBP, TIMP1, TLR1, TLR2, TLR3, TNFAIP6, TNFRSF1B, TNFRSF9, TNFSF10, TNFSF15, TNFSF9, TPBG, VIP

Column: 12920_2023_1687_MOESM7_ESM.xlsx-Sheet1-Inflammatory_response-related_genes
Caption: module (n = 445) were regarded as inflammatory response-related genes (Fig. 5E; Supplementary Table **6**)  Additional file 7. Inflammatory response-related genes
Genes (405): ACTA2, ACTB, ACTC1, ACTG2, ACTN1, ADA, ADAM12, ADAM15, ADAM23, ADAM33, ADAMTS12, ADAMTS2, ADGRD1, ADH1B, ADISSP, ADRA2A, AEBP1, ANKRD35, ANTXR1, ANXA2, APOD, ARHGAP1, ARHGEF19, ARHGEF2, ARHGEF25, ART4, ASPN, ATP10A, AVEN, BEND6, BFSP1, BHLHE22, BMP1, BMP8A, BRSK1, C11orf24, C14orf132, C1QTNF1, C1QTNF2, C1QTNF6, C1orf216, C3orf80, C7, CACNB3, CAPZB, CAVIN3, CBX4, CCDC3, CCDC80, CCDC81, CCL11, CCL19, CCL21, CCL26, CCN5, CCR10, CD276, CD99, CDH3, CDO1, CEMIP, CERCAM, CFAP300, CFAP45, CFH, CFL1, CHST1, CKAP4, CLDN11, CNN1, CNN2, CNOT12, CNTN1, CNTNAP1, COL10A1, COL11A1, COL12A1, COL13A1, COL14A1, COL16A1, COL1A1, COL1A2, COL3A1, COL5A1, COL5A2, COL6A1, COL6A2, COL6A3, COL7A1, COLGALT1, COMP, COPZ2, CORO2B, CPXM1, CRABP2, CRACD, CREB3L1, CRLF1, CSRP1, CTHRC1, CTSK, CYBRD1, DACT1, DACT3, DBN1, DCN, DES, DIO2, DKK2, DPT, DTX3, ECM1, EFEMP1, EFS, EIF4EBP1, ELN, EMILIN1, EMP3, F2RL2, F3, FABP5, FAIM2, FAM180A, FAM43B, FAM89B, FAP, FBLIM1, FBLN1, FBLN5, FBN1, FBXL22, FGF18, FGF7, FHL2, FHL3, FKBP10, FKBP1B, FLNA, FLNC, FMO3, FMOD, FN1, FNDC1, FNDC4, FST, FZD10, GABRP, GALNT16, GALNT2, GAP43, GAS1, GASK1A, GATA6, GGN, GLT8D2, GNG8, GPC3, GPR153, GPR173, GPSM1, GRAMD1A, GREM1, GSTM5, GXYLT2, HAS2, HOPX, HOXA11, HSD11B1, HSD17B6, HSPB6, HSPB7, HTR2B, HTRA1, HTRA3, IBSP, IGF2, IGFBP2, IL17B, IL17D, IL1R2, IL27RA, IMPDH1, INHBA, ISLR, ITGA11, ITGA5, ITGBL1, JPH2, KCND1, KCNK17, KCNMB1, KCNT2, KCTD17, KIAA1755, KLHDC8A, KLHL30, LAMA2, LAMB3, LAMP5, LGALS1, LGI2, LMOD1, LOXL1, LOXL2, LRP1, LRRC15, LTBP1, LTBP2, LTBP4, LUM, LY6H, MAP3K7CL, MAP7D1, MARVELD1, MDFI, MDGA1, MEIS3, MEX3B, MFAP2, MFAP4, MFAP5, MGP, MICAL2, MMP11, MMP14, MMP16, MMP19, MMP2, MMP9, MOXD1, MPP2, MRC2, MRGPRF, MSRB3, MTA2, MXRA5, MXRA8, MYL9, MYOCD, MYOZ3, N4BP3, NALCN, NANOS3, NAP1L3, NCS1, NEXN, NPTXR, NT5DC2, NUDT10, NUMBL, NXT1, OGN, OLFM2, OLFML2B, OMD, ORAI2, OSR2, OXTR, P3H1, P3H3, P3H4, P4HA3, PALLD, PCBP4, PCDH7, PCOLCE, PDGFRA, PDGFRL, PDLIM3, PDLIM7, PEDS1, PHETA2, PHLDA2, PHLDA3, PHYHIP, PI16, PIANP, PKNOX2, PLA2G5, PLAU, PLBD2, PLEKHA4, PLIN3, PLOD1, PLPPR2, PLPPR4, PODN, PODNL1, POSTN, PPP1R14A, PRAF2, PRELP, PRND, PRRX1, PRRX2, PRSS2, PRSS35, PTGDS, PTGFRN, PTGIS, PYGO1, QSOX1, R3HDM4, RAMP1, RASA3, RASL10B, RASL11B, RBP1, RCN3, RET, RFLNA, RGS4, RHOC, RIN1, ROM1, ROR2, RRAS, RTN2, S100A16, S100A3, SAMD1, SCARF2, SCG2, SCRG1, SCUBE3, SEMA4B, SEMA7A, SERPINE1, SERPINH1, SFRP1, SFRP2, SFRP4, SGCD, SH3GL1, SHC1, SHC4, SHISA4, SHISA5, SHISAL1, SLC24A3, SLC43A3, SMARCD3, SMIM3, SMOC2, SOD3, SPEG, SPHK1, SPINDOC, SPOCD1, SPOCK1, SPRED3, SPSB1, SRPX, SRPX2, SSC5D, ST3GAL2, STEAP1B, SULF1, SULF2, SUSD5, SVEP1, SYN1, SYNDIG1, SYT12, TAGLN, TAGLN2, TAX1BP3, TBX18, TEAD4, TENT5B, TGFB1, TGFB3, TGFBI, THBS2, TIMP1, TMEM119, TMEM130, TMEM132A, TMEM240, TMEM35A, TMEM44, TMEM59L, TMSB10, TNC, TNFRSF1A, TNNT3, TPM2, TPM4, TSPAN2, TUBB6, TWIST1, TWIST2, UBTD1, UCK2, UNC5A, VGLL3, VKORC1, VOPP1, WFDC1, ZBTB7C, ZDHHC18, ZNF365, ZNF703, ZSWIM4, ZYX

Column: 12920_2023_1687_MOESM5_ESM.xlsx-Sheet1-Prognosis-related_inflammatory_response_genes
Caption: genes. Their genomic locations are illustrated in Fig. 2A. Among these inflammatory response genes, **4**  Additional file 5. Prognosis-related inflammatory response genes
Genes (79): ABCA1, ABI1, ACVR2A, ADORA2B, ADRM1, AHR, APLNR, AQP9, ATP2C1, BDKRB1, BEST1, BTG2, CALCRL, CCL22, CCRL2, CD14, CD82, CDKN1A, CSF1, CSF3R, CX3CL1, CXCL6, CXCL8, DCBLD2, EBI3, EDN1, EIF2AK2, EMP3, F3, FZD5, GABBR1, GNA15, GNAI3, HAS2, HPN, ID1, IFITM1, IFNAR1, IL15RA, IL18R1, IL6, IRF7, ITGB8, KIF1B, KLF6, LIF, LTA, MARCO, MMP14, NFKB1, NFKBIA, NOD2, OSM, P2RY2, PDPN, PLAUR, PSEN1, PTGER2, PTGER4, RASGRP1, RHOG, RIPK2, RNF144B, RTP4, SCARF1, SELE, SEMA4D, SERPINE1, SGMS2, SLC31A1, SLC31A2, SLC4A4, SPHK1, SRI, TACR1, TIMP1, TLR3, TNFAIP6, TNFSF15

Column: 12920_2023_1687_MOESM4_ESM.xlsx-Sheet1-The_gene_set_of_immunomodulators
Caption: Multi-omics features (covering transcriptome, methylation and CNV) of 75 immunomodulators (Supplementary Table **3**)  Additional file 4. The gene set of immunomodulators
Genes (75): ADORA2A, ARG1, BTLA, BTN3A1, BTN3A2, CCL5, CD27, CD274, CD276, CD28, CD40, CD40LG, CD70, CD80, CTLA4, CX3CL1, CXCL10, CXCL9, EDNRB, ENTPD1, GZMA, HAVCR2, HLA-A, HLA-B, HLA-C, HLA-DPA1, HLA-DPB1, HLA-DQA1, HLA-DQA2, HLA-DQB1, HLA-DQB2, HLA-DRA, HLA-DRB1, HLA-DRB5, HMGB1, ICAM1, ICOS, ICOSLG, IDO1, IFNA1, IFNA2, IFNG, IL10, IL12A, IL13, IL1A, IL1B, IL2, IL2RA, IL4, ITGB2, KIR2DL1, KIR2DL3, LAG3, MICA, MICB, PDCD1, PDCD1LG2, PRF1, SELP, SLAMF7, TGFB1, TIGIT, TLR4, TNF, TNFRSF14, TNFRSF18, TNFRSF4, TNFRSF9, TNFSF4, TNFSF9, VEGFA, VEGFB, VSIR, VTCN1

Column: 12920_2023_1687_MOESM8_ESM.xlsx-Sheet1-Association_between_the_IRscore_and_protein_expression_of_druggable_targets
Caption: with a correlation coefficient greater than 0.30 (p < 0.05) (Fig. 9I; Supplementary Table **7**)  Additional file 8. Association between the IRscore and protein expression of druggable targets
Genes (260): ACADL, ACADM, ACADSB, ACE2, ADCY9, ADD3, AKR7A3, ALDH1L1, ALDOB, AMD1, AMN, AMOT, ANKRD33B, APOLD1, APOM, ARHGAP42, ARHGEF15, ARL4C, ASAH1, ATP11A, B3GALNT1, BAIAP2L1, BLOC1S5, BNIP3, BOC, C1orf210, CALCRL, CCDC85A, CCND1, CCNG1, CD34, CD36, CHST9, CLEC14A, CLEC18C, CLIC4, CLIC5, CNNM3, COL6A3, CRIM1, CXCL13, CYP4A11, CYP4A22, CYYR1, DDIT4L, DENND11, DIP2C, DPP4, DSG2, DYSF, EDN1, EDNRB, EFNA5, EFNB2, EIF4EBP2, ENPEP, ENPP2, ENPP4, EPAS1, EPB41L4A, EPHA4, ESM1, EVC, F2RL1, FAAH, FAM50B, FARP1, FAT4, FDCSP, FGD5, FLT1, FLT4, FMO2, FOSB, FUT6, FZD1, FZD4, FZD5, GALNT15, GFPT2, GLYAT, GPRC5A, GRB10, GRIK3, HAO2, HIPK2, HMGCS2, HNMT, HPN, HRH2, HSD11B2, IGF1R, IGF2BP2, IGFBP1, IL20RB, ITGA6, ITGA8, ITGB8, KCNAB1, KCNJ16, KCNN3, KDR, KIAA1671, KIF26A, KL, KLF6, KLF9, KSR1, LBP, LDB2, LGALS2, LGR4, LMBRD1, LMNB1, LRATD2, LRRK2, MAML2, MAOB, MAT1A, MAT2A, MB21D2, METTL24, MICAL3, MIOX, MMRN2, MMUT, MOAP1, MOCOS, MT1X, MT2A, MXI1, MYCT1, MYL3, MYLIP, MYO9A, NAT8, NMU, NOTCH4, NUMB, OSBPL1A, P2RY8, PAEP, PBX1, PDE2A, PDE7B, PDGFD, PDZD2, PER2, PI3, PIK3R3, PITPNC1, PKLR, PKP3, PLOD2, PLS1, PODXL, PPFIBP1, PPP1R1A, PRAME, PRKD1, PRUNE2, PSAT1, PTAR1, PTPRB, PTPRH, PTPRM, RAB17, RAPGEF2, RAPGEF4, RARRES1, RAVER2, RCBTB2, RGL1, RGS5, RHOB, RIMKLA, RIPK4, ROBO4, S1PR1, SAA1, SALL1, SCGB1D2, SEMA5B, SESTD1, SGCB, SGK1, SHE, SIPA1L1, SLC16A4, SLC17A3, SLC22A11, SLC23A3, SLC25A30, SLC25A48, SLC38A5, SLC39A5, SLC47A1, SLC4A3, SLC4A4, SLC5A1, SLC5A10, SLC5A12, SLC6A13, SLCO2A1, SLPI, SMIM24, SNRK, SNX30, SOCS3, SOWAHC, SPAG9, SPARCL1, SPRING1, SPTBN1, ST6GALNAC3, STARD8, STEAP2, STK32B, STON1, STXBP1, SUCLA2, SUCNR1, TBL1X, TEK, TFAP2A, TFEC, TGFBR3, TIMP3, TLL1, TLR3, TM4SF18, TM7SF3, TMCC3, TMEM171, TMEM200A, TMEM72, TMTC1, TMTC2, TNFRSF19, TNFSF13, TNNT1, TNS1, TOM1L1, TOP2A, TRNP1, TSHZ1, TSPAN12, TSPYL1, TTC28, UBE2C, UCHL1, VWF, WDFY3, WLS, ZNF33B, ZNF366, ZNF395, ZNF462, ZNF697, ZNF704

Column: 12920_2023_Article_1687.nxml--Mutated_gene
Caption: and CVN frequency of ccRCC patients in TCGA-KIRC dataset. Overall, VHL (58.5%) followed by PBRM**1**  The differences in mutational frequencies among the three inflammatory response subtypesBAP1VHLDSTSETD2MUC16DNAH9LRP2KDM5CPBRM1MTORTTN
Genes (11): BAP1, DNAH9, DST, KDM5C, LRP2, MTOR, MUC16, PBRM1, SETD2, TTN, VHL

Column: 12920_2023_1687_MOESM6_ESM.xlsx-Sheet1-probe
Caption: were selected as biomarkers of each inflammatory response subtype (Fig. 3A, B; Supplementary Table **5**)  Additional file 6. Biomarkers of three inflammatory response subtypes
Genes (218): A1CF, ACADL, ACE2, ACSM2A, ACSM2B, ADAM12, ADGRF1, AGTR1, AGXT2, ALDOB, AOC1, AP1M2, APOC3, APOLD1, AQP1, AQP9, ARL4C, ATP6V0A4, ATP6V0D2, ATP6V1B1, ATP6V1C2, BBOX1, BDH1, BHMT, BTNL9, C16orf89, C1R, C1S, C1orf210, C5orf46, C8G, CA4, CCDC80, CCL18, CCL21, CCN5, CDCP1, CDH17, CDHR5, CFH, CFTR, CKB, CKMT2, CLCNKA, CLCNKB, CLDN2, CLEC18B, CLNK, CLTRN, CNFN, CNTN3, COL1A1, COL1A2, COL5A1, COL6A3, COX6A1, CP, CPXM1, CTHRC1, CUBN, CXCL1, CXCL5, CXCL8, CYP11A1, CYP17A1, CYP1B1, CYP2J2, CYP4A11, CYP4A22, CYS1, DAPL1, DCN, DCXR, DDC, DEFB1, DIRAS1, DUSP15, EDN1, EDNRB, EEF1A2, ENPP3, ERP27, F3, FA2H, FBXO2, FGA, FGB, FGG, FMO1, FMOD, FOXI1, FTCD, GADD45G, GARIN5A, GATM, GBA3, GFPT2, GIPC2, GLYAT, GLYATL1, GPR143, GSTA1, GSTA2, HAGHL, HAO2, HCN2, HHLA2, HMGCS2, IGFBP1, IGLL5, IL1R2, IL6, INPP5J, INSYN1, ISLR, KCNJ11, KDR, KL, KLK1, KRT19, LAMB3, LBP, LGALS2, LRP2, LUM, LYPD6B, MAPT, MCCD1, MFAP4, MGAM, MIOX, MMP7, MMP9, MRPL41, MT-CO2, MT-CO3, MT-CYB, MT-ND3, NAT8, NDUFA3, NDUFS8, NPR3, PACRG, PAEP, PCK1, PCP4, PCSK1N, PDGFD, PDK4, PDZK1, PLIN5, PLTP, PVALB, RAB25, RAB26, RARRES1, REN, RGS5, RHCG, SCGN, SCNN1A, SERPINE1, SERPINF1, SFRP2, SH3GL2, SLC10A2, SLC13A1, SLC16A12, SLC16A9, SLC17A1, SLC17A3, SLC17A4, SLC22A11, SLC22A12, SLC22A2, SLC22A6, SLC26A7, SLC27A2, SLC28A1, SLC38A5, SLC39A5, SLC3A1, SLC47A1, SLC4A1, SLC5A1, SLC5A10, SLC5A12, SLC5A8, SLC6A13, SLC6A18, SLC6A19, SLC6A3, SLC7A5, SLCO4C1, SMIM5, SMOC1, SPOCK1, SRPX2, STAP1, STEAP3, SYNGR3, TFCP2L1, TGFBI, THBS2, THRSP, TINAG, TJP3, TMEM174, TMEM213, TMEM61, TMPRSS2, TNFAIP6, TRIM63, TTR, UGT1A9, UGT2A3, UPB1, VIL1

Column: 12920_2023_1687_MOESM6_ESM.xlsx-Sheet2-Biomarkers_of_three_inflammatory_response_subtypes
Caption: were selected as biomarkers of each inflammatory response subtype (Fig. 3A, B; Supplementary Table **5**)  Additional file 6. Biomarkers of three inflammatory response subtypes
Genes (271): ADGRL4, ADHFE1, AKAP12, AKR1B10, AKR1C1, AKR7L, ALDH1L1, ALDH4A1, ANGPT2, ANGPTL4, ANGPTL8, APCDD1L, APLNR, AQP7, ASPDH, ASTN2, AZGP1, BCL6B, BICDL1, BSPRY, C4A, C4B, CA9, CALCRL, CCL19, CCL21, CCN1, CCN5, CD34, CD93, CDCP1, CDH1, CDH13, CDH16, CDH2, CDH5, CHRDL1, CHRDL2, CLDN3, CLEC14A, CLIC6, CLMP, COL15A1, COL4A1, COL4A3, COL8A1, COMP, COXFA4L2, CP, CPA3, CPA4, CREB3L1, CRIP3, CSDC2, CSPG4, CXCL1, CXCL5, CXCL9, CYP3A7, DAO, DIPK2B, DLL4, EDIL3, EFNA5, EFNB2, EGLN3, EGR1, EMP1, ENAM, ENPP3, EPAS1, ERG, ERRFI1, ESAM, ETS1, F13A1, F2, F2R, FABP3, FABP7, FAM20A, FDCSP, FGA, FGB, FGD5, FGG, FHL5, FLNC, FOLH1, FOS, FOSB, FPR3, FRZB, FST, FXYD2, G0S2, GALNT17, GBP1, GBP4, GDA, GFPT2, GIMAP6, GIMAP8, GJA1, GOT1, GPAT3, GPD1, GPR4, GPRC5A, GPX3, GRAMD1C, GRTP1, GUCA2B, HCN3, HEG1, HILPDA, HOGA1, HOXB9, HP, HSPG2, HYAL1, IGDCC4, IGF2BP2, IGFBP1, IL20RB, ITGA4, ITPKA, JCAD, KCNK3, KLF15, KLK1, KLKB1, KRT19, LAMB3, LBP, LCN2, LDHD, LLGL2, LOX, LOXL1, LYZ, MACROD1, MAL, MARVELD3, MAT1A, MCRIP2, MDK, MELTF, METTL27, MFSD2A, MLXIPL, MMP7, MMRN2, MOCOS, MUC20, MYCT1, MYO7B, MZB1, NHERF4, NID1, NID2, NOTCH3, NOXA1, NPTX2, NRP1, NRTN, OGDHL, OLFML2A, PAEP, PAH, PALM3, PCBP3, PCDH12, PCDH17, PCOLCE2, PCP4, PCSK6, PDGFRB, PDGFRL, PEBP1, PECAM1, PI3, PKP3, PLCB1, PLLP, PLN, PLSCR4, PLTP, PNPLA7, POSTN, POU2AF3, PPARGC1A, PPP1R1A, PRAME, PRAP1, PRSS8, PSAT1, PTGDS, PTGES, PTPN3, PTPRH, PVALB, PYCR1, RAB17, RAP1GAP, RAPGEF5, RARRES1, RBP4, RETREG1, RFLNA, RHCG, ROR2, S1PR1, SAA1, SAA2, SAA2-SAA4, SCGB1D2, SEMA3C, SEMA5B, SERPINA5, SERPINF1, SFN, SLC12A8, SLC22A7, SLC2A3, SLC34A1, SLC38A5, SLC4A3, SLC6A12, SLC7A5, SLN, SLPI, SMIM24, SMIM32, SPINK1, SPRY1, SPRY4, SPX, SRPX2, ST8SIA4, STC1, STC2, STEAP3, STUM, SULF1, SULT1C2, TCF4, TF, TFPI, TFPI2, TGFA, TGFBR2, THBS1, TMED6, TMEM158, TMEM171, TMEM82, TNNT1, TRNP1, TSKU, TSPAN1, UBE2C, UCHL1, UNC5B, USP2, VCAM1, VEGFA, VWF, WFDC2, ZDHHC11B, ZNF385B
